Paper: PMC11878483
Gene lists read by software from the paper's tables and supplementary files (Rummagene). Names were converted to human gene symbols, whatever the organism studied; row order is not kept.

Column: ijmm-55-04-05500.nxml-Table_II-Gene
Genes (5): ACTB NOX4 NPPA NPPB SOD2
